Paper: PMC3945913 (part 4 of 4)
Gene lists read by software from the paper's tables and supplementary files (Rummagene). Names were converted to human gene symbols, whatever the organism studied; row order is not kept.

Column: supp_M113.032953_mcp.M113.032953-2.xlsx-Table_S15-Unnamed_3
Caption: Supplemental Data
Genes (393): SLC30A7, SEC11A, PRPF4, EIF2AK2, TOR4A, SPTAN1, RAB2B, ARF5, PDSS2, ARHGAP18, SLC25A22, CCDC88A, MX2, POLR1A, PSMA1, CTPS2, RPL24, PABPC1, ITGB1, RALGAPA2, KIF5B, POLDIP2, ABCB1, IFI16, LAPTM5, CAT, PPIH, NANS, COTL1, RAP2C, PPT1, VKORC1, NXF1, FKBP8, TMOD3, PSMB1, TRMT1, XPO5, CNP, UBA6, HNRNPLL, UCHL5, EVI2B, PPP2R1B, IPO9, MYO1G, LGALS9, RPS15A, PSMC4, MTHFD1, H2AX, NEFM, LMAN1, ABCB8, MCCC2, CKAP5, NAA15, TIMM50, EIF4G3, PSMB3, NSDHL, PLCG2, RPF2, MSRA, GSPT1, UBA2, PSMB8, PPP2R2D, GLOD4, MYO9B, PLIN2, BZW1, ENO2, TMEM63A, CYB5B, SCP2, PSMD11, RPL26L1, CLPB, OTUB1, HDLBP, NUDCD1, PAPSS1, PEX11B, DKC1, USP9X, ABCC11, RAB3GAP2, CBL, ATL2, RAB18, RAB27A, ATP12A, PSMB2, GOPC, REEP5, PSPC1, RPS11, STX4, KRAS, CARM1, HCLS1, STAT1, PSMA3, DOP1B, UTP20, ARL1, NUDC, UBE3A, RPS25, JAK1, SDCBP, ATXN10, ADSS2, EIF2S3, SNTB1, NME2, RAB14, TMEM205, HMOX2, GATD3, CDIPT, SCARB2, ATAD3B, CDKN2AIP, RFTN1, TRMT1L, RHOG, SLC25A19, RHBDD2, FMNL2, VAV3, POR, RPS21, PURA, AUP1, TRPM2, BCAT1, PDHB, RAB21, SCAF4, SCAMP2, G6PD, RNF213, H2AC7, ANXA4, RPL18A, TFB2M, ANP32E, ATP6V1E1, MTPAP, MYO1B, SCO2, HLA-B, OSTF1, CTBP2, DIS3, PSME3, RRP1, RPL10, DNM1L, ITGAX, ACOX1, CLCN7, PFKL, ARL8A, PGK2, EFR3A, ADPGK, PICALM, ABCD2, SOD2, COMT, AP1G1, AHCYL1, NDUFS3, ARF6, RPL10A, SARS2, TCERG1, NIBAN1, MYO18A, NOC2L, EI24, TXNRD2, XRCC1, BTAF1, LPL, TPI1, HLA-C, CARD19, PTBP3, RAB32, PTPN12, MAGT1, MICAL1, RPL27, DLST, SLAMF8, PLOD3, VKORC1L1, ETFA, IDH3B, PLD3, C1QBP, EEA1, OCIAD1, CUL4B, NRAS, CSE1L, KIF20B, FKBP5, NCSTN, INTS3, BRIX1, RABGAP1L, ERLIN2, SP100, HDHD5, ATP2C1, LSS, PSEN1, RPS13, ETFB, TMEM43, CD53, EFHD2, CSTF1, PREP, STXBP2, EEF1D, CSRP1, LRRFIP1, PTPRJ, PTGS1, MTDH, HMGB2, ITGAM, DYSF, ATAD1, GDI1, UBE4A, TAPBP, RPL36AL, LPCAT1, DOCK6, AGK, RPL30, NIPBL, CUL3, PPP2CA, THBD, MOSPD2, SRCAP, RPL34, ETHE1, RAB5A, ZNF608, TMCO1, PLPBP, RPL22, LMAN2, CTSS, GRHPR, GRIPAP1, CORO1B, IRGQ, CACYBP, MSH2, DDX18, HK2, PNPLA7, PTCD3, CHCHD3, SFXN1, ACAA2, STAT3, GSTM3, GNAQ, TNS3, SLC16A1, CDC42, RTCB, SEC22B, STK11IP, HDAC2, ATP6V1H, TRPV2, VAV1, YARS1, PHB1, TSPO, IQGAP3, ADAM17, TMX1, DHRS7, SLC25A10, THOC6, PYCR2, DAD1, ACOX3, ANO6, PPP2CB, RFT1, ZC3HC1, PGLS, RPL36, WDR77, FDFT1, DIAPH1, SLC4A10, EIF3E, VPS35, SLC25A20, UNC45A, SUPT5H, PSMB4, PPP4R3A, SRGAP2, VAC14, TTYH3, ATIC, SET, CAPN1, PLIN3, SSR3, SLC37A2, PLEK, GLYR1, ARHGDIA, PSMD13, MAT2A, PPIF, NEFL, FLAD1, SYMPK, UBA7, GFPT1, ILKAP, RMDN3, ATP5PO, CSTB, GPX4, EIF5, UQCRFS1, H2AC6, SRD5A3, STAG2, TWF2, PSMD8, PES1, PABPC3, NR3C1, DDX1, ABCB10, HMGCL, CYBC1, PSMA7, RPS16, HGH1, RPS5, RPS14, HPCAL1, NIPSNAP3A, MBOAT7, PURB, ATP6V1C1, MAP1S, IPO4, RPSA, GSTK1, EIF3L, STRBP, KPNA4, RPL12, SLC25A11, WARS1, RPL26, SPAG9, RPL28, GSTO1, DCK, ILK, HTT, CYB5R1, AAAS, SERPINB1, PEBP1, CYC1, DERL1, RPL23, NCEH1, AP2A2

Column: supp_M113.032953_mcp.M113.032953-2.xlsx-Table_S15-Unnamed_9
Caption: Supplemental Data
Genes (254): RPL13, CDK9, SCCPDH, TOP2B, NRDC, GOLT1B, TRIP11, TNPO1, SCAMP3, CORO7, KHDRBS1, PSMC5, CDK13, RPL18, PTCD1, MCM2, EIF2S2, FGFR2, RER1, ABCE1, LGALS1, CDK20, FOXRED1, SEC62, RPL5, PSMC1, TAGLN2, SRSF8, HARS2, SDHA, LASP1, TPM2, ARHGDIB, NUP214, FGFR3, VPS13C, HMGB1, HK1, PRKAR2A, AK2, RPS6KA1, IP6K2, RAC1, CDK12, VAPA, COPG2, ATP6V0D1, TMED10, ARF4, DHX30, LUC7L2, SMC4, FDPS, IDH3A, RAB3D, PTK2B, GSTP1, PGAM5, SUPT6H, ITGAL, PLS1, FGFR1, ATP5F1C, CPNE1, CNOT1, PSMA6, CSK, PI4KA, CYTH4, CDK5, CAPN2, CSTF3, STOM, OTULINL, SRSF1, PPP1CA, RRBP1, ECPAS, RAC3, ANPEP, CPNE2, A2M, GCC2, ATG7, TRA2B, VCL, VIRMA, AGPAT5, IMPDH2, FGFR4, UNC93B1, RPLP0, RSL1D1, PSME2, RAC2, PSMD6, MTREX, VAPB, DOCK7, HSD17B10, NDUFS2, RPL27A, ATP5F1B, TRIP12, RPL13A, DNAJC7, DHCR7, ARL6IP5, PRDX2, PPP1CB, TOMM40, CTBP1, HADH, RHOA, EEF1D, PSMC6, CKAP4, KYNU, CDC37, APEX1, LRRC59, PPP1CC, TPM4, ARL8B, LETM1, STOML2, ELAVL1, RAB5C, RPL19, PA2G4, HDGF, HLA-B, MTSS1, POLR2A, ABCA1, IPO7, RPS4X, PPM1G, NUP85, GATM, RPL15, ENG, CHI3L1, MICAL1, CFL2, SUB1, RAB5B, MYH13, CDK2, ECH1, CDK18, SH3GLB1, RPS2, GART, CYRIB, SUCLG2, PRDX6, RPS6, RAB2A, HSPB1, TGFB1, SCAF8, HSD17B11, INA, CD81, TALDO1, GSR, ANP32B, OSTC, PSMD3, EEF1B2, HAT1, CDK4, FBL, RPS3A, TMT1A, USP34, NUP188, NASP, SRSF2, INPP5D, LAP3, UPP1, PFN1, ARHGAP45, RO60, ARPC2, PSMC3, DHCR24, PNPT1, CAPZA1, EPB41L2, TPM1, DBT, MGST3, ALDOC, KIDINS220, DDX21, ACOT2, RHOC, ATL3, PSME1, ARF1, ANP32A, NUP133, HSD17B12, ATP5PB, NARS1, PIEZO1, LRRC8C, HLA-C, API5, BLK, FNDC3B, CAD, HSPA4L, RPL7A, GMPS, PPIC, CAPG, HUWE1, MTA1, RPL7, NADK2, CLIC1, SLC1A5, HNRNPUL1, NAP1L1, ELOVL1, AP3D1, EXOSC10, GHDC, GOLGA3, DLST, PRPF19, ACOT8, TARDBP, TRMT10C, ANXA1, CAPZA2, RRP12, CERS2, U2AF1, ACTR3B, ATP6V1B2, CDK17, NAT10, DHX38, PCBP2, GPX1, HEATR1, UQCRC2, ERP29, SRPRB

Column: supp_M113.032953_mcp.M113.032953-2.xlsx-Table_S15-Unnamed_15
Caption: Supplemental Data
Genes (579): IDH2, HNRNPH2, SQOR, DLAT, RNPEP, IQGAP1, PNPLA6, SQLE, ANXA11, NUP155, U2AF2, NSF, PRMT1, DDX17, SPTLC1, LARS1, BCAP31, ILF2, ITPR1, YES1, DLD, CYFIP2, DOCK11, ITGB7, SYNE3, IL1B, MTA2, UGGT1, PCYT1A, NUP210, STIP1, PPP2R2A, DHX8, CES1, COPB2, COPB1, AFG3L2, EZR, SLC25A3, SFXN3, ILF3, PCM1, ESYT2, MYH14, ACSL4, HARS1, ITGB5, RAB1A, ALDOA, VDAC3, ZMPSTE24, CAP2, RNH1, GNB1, PKLR, DOCK10, RPL8, CCT4, RBM39, TLN1, SLC25A12, ERAP1, RAB35, CORO1C, STXBP3, RHOT2, LCK, FAR1, ALDH1L2, LDHB, HSPA5, ATP13A3, ERLIN2, NEK9, MMP14, FMNL1, RARS1, AP2B1, DOCK8, ACTA2, PSMD12, ABCD3, AKAP8, HYOU1, HNRNPU, RBBP4, RBBP7, FH, BCLAF1, VASP, RDX, NUMA1, RPL4, LONP1, HNRNPA3, TAP2, LPCAT2, ATP1A3, GTF2I, TPR, HM13, UBA1, LDHA, PTBP1, GAPDH, RUFY1, TPM3, RUVBL1, DARS2, ALDH1A2, HNRNPD, TIMM44, SRC, GNB2, NUCLEOLIN, TRRAP, RPS3, DDX23, STT3B, MTCH2, ATAD3B, TMEM33, PDCD6IP, EFTUD2, SLC2A1, TRAP1, YWHAE, MTCH1, SUN2, ALDH2, HP1BP3, PTPRC, SLC16A3, PSMD7, PRDX1, CCT5, ARPC1B, GNAL, SHMT2, ITPR3, PHGDH, SLC25A24, SURF4, DDX3X, CPNE3, OPA1, ERLIN1, INTS1, PLEC, SRSF1, CCT8, PDIA4, GSN, RAB13, ANXA5, ARMCX3, MYH9, HADHB, EIF4A3, FYN, TOMM70, MIA3, MSN, FUBP3, ST13, MLEC, LRPPRC, SERPINB8, FAF2, ATP13A1, HNRNPF, CCAR1, GOT2, MDH1, ERMP1, RAP1A, PGK1, ATP5F1A, ACAT1, YWHAG, GOLGB1, CYFIP1, RANBP6, LUC7L3, CCAR2, CPT1A, VDAC2, IARS2, THOC1, XRCC6, INF2, HSPA9, C5AR1, TLR2, TUBB2A, SRSF7, CFL1, TPP2, STT3A, HDAC1, AIFM1, NONO, CAND1, CS, TUBB3, HNRNPK, HTATSF1, GNPAT, CD36, PSMC2, IMMT, PRMT5, WDR1, HCFC1, SERPINH1, RPL11, MCM7, HNRNPAB, SDF2L1, ATP1A2, LBR, RAB7A, ACTG1, TLN2, PLEKHO2, XRCC5, RTN4, RARS2, HSPA8, SF3A1, SFN, DDX46, MTHFD1L, PDIA3, PSMD1, ENO1, OGT, ATP6V1A, GNAI2, MCM5, EEF1A1, NUP98, CCT3, LMNA, DGLUCY, MCM6, TUFM, ACLY, MCM3, HNRNPA2B1, HNRNPR, SMARCA4, CLTC, ABHD12, UQCRC1, NES, YWHAZ, SLC25A5, ESYT1, DDOST, UBR5, CTPS1, FGR, SLC25A6, TM9SF4, SACM1L, FSCN1, ACTBL2, GLS, CYBB, COLGALT1, CAP1, ANXA6, NOP58, ABCD1, HUWE1, EEF1A2, RPL3, WDFY4, PELP1, RPS6KA3, UBR4, DDX39A, UTRN, SF3B2, TCP1, CHD3, RAB1B, TBL2, YWHAQ, SSB, PKM, PLS3, SYNCRIP, MATR3, YWHAH, RNF213, LYN, GNA12, MYH10, DDX5, GCN1, RAP1B, AP1B1, SNRNP200, TUBA1C, OSBPL8, ADAR, EPPK1, HNRNPH1, NUP107, KHSRP, TOR1AIP1, SMARCC1, ATP2B3, SEC61A1, CD63, SRSF6, RPL6, SAMHD1, COL6A1, RPS8, GLUD1, GDI2, MYO1F, RAB8B, TAP1, MDN1, POTEF, CCDC47, RACK1, MDH2, LACTB, IPO5, HSPA2, NUP160, PRDX3, SMC3, FERMT3, HNRNPUL2, SEC61A2, GOLGA2, SMC1A, PRPF40A, SRSF5, ATM, EPRS1, PMPCB, THOC2, RTN3, AARS2, GNA13, ATP1A4, NLRX1, ANXA2, CYBA, MCM4, COPA, DECR1, FASN, TRIM28, RAN, TCIRG1, CCT7, CPT2, GPD2, EIF4A2, PYGB, PDIA6, EIF4A1, COPG1, PABPC4, HNRNPL, SFPQ, UFL1, AARS1, ACSL1, CALR, MACF1, WDR26, XRN2, ATP2B4, SLC75A1, VDAC1, SF3B3, HNRNPA1, HNRNPCL1, RPS9, RAB8A, USO1, RBM25, ITPR2, AP2M1, ATP1A1, SF3A3, ALDH1B1, NUP93, ACTR3, SND1, SRRT, HLA-A, EEF1G, NACA, VARS1, HSPA1L, CORO1A, SLC25A31, PTPN1, MMP9, HNRNPDL, FNDC3A, HADHA, DNMT1, GANAB, VIM, SLC25A1, TXNRD1, OGDH, LGALS9, APOBR, PRDX4, TM9SF2, ATAD3A, HSPD1, TUBB4B, HSPH1, CCT6A, MYH11, AHNAK, PRPF8, PDHA1, ACOT9, CMAS, ACSL3, ALDH18A1, CHD5, HSP90B1, DARS1, SRPRA, RNF40, KPNB1, HDAC2, PSMD2, NUP205, SRRM1, TKT, MYOF, PDS5A, AP3B1, RAD50, DPYSL2, LCP1, ACTR2, GLO1, ACTN4, IARS1, TUBA4A, CANX, MYBBP1A, HNRNPM, EIF2S1, SMARCA2, DHX9, SMARCC2, TUBB, CHD4, CAPZB, RAB10, USP7, LMNB1, PPA2, SMARCA5, ACAD9, ME2, PMPCA, TUBB1, BUB3, SLC25A13, OLA1, IGF2R, PLXNB2, KTN1, ALDH9A1, GNB4, PAICS, EEF2, PTDSS1, SRSF3, TECR, PGD, GFM1, NT5DC2, PPP2R1A, NNT, DDB1, RPN1, RCC2, RPN2, HSP90AB1, PRPH, SAMM50, NLN, NSUN2, ARHGEF2, HEATR3, GCLC, TYK2, ACTN1, GNAI3, XPO1, SART3, POP1, TUBB6, ATP2A2, CCT2, TMEM165, ASPH, NBAS, STK10, TUBA1A, EIF4G1, DOCK2, P4HB, VCP, SYNE1, RANBP2, ATP2A3, SNRNP70, PML, MYO1E, RUVBL2, DHX15, CA2, RANGAP1, HNRNPC, ACTC1, AGPS, ACO2, ABHD16A, NPC1, CYB5R3, YWHAB, SF3B1, SMCHD1, NPEPPS, CDK6, SLC4A7, PRKCSH, TMPO, PARP1, GTF3C1, ACADM, HSP90AA1, CPSF2, NAPRT, SEC63, GTF3C3, ATP2B1, HSD17B4, CAMK2D, EIF3A, ACADVL, PCBP1, GNAS, DYNC1H1, HSPA4, CPSF6, PPIB, CPSF1, ERP44, AHCY, ITGB2, SRSF4, NIBAN2, NPM1, FLII, LMNB2, TBXAS1, SLC25A4

Column: supp_M113.032953_mcp.M113.032953-2.xlsx-Table_S15-Unnamed_21
Caption: Supplemental Data
Genes (197): SOD2, GRB2, IMPA1, ATG7, DDX1, PPP2R2A, MSR1, ALDOB, RAB38, HAT1, COX5A, RPL26L1, KRT82, RAB18, RPL13A, RPS19, NIPSNAP3A, COPG2, FEN1, NDUFB10, ARPC5, KRT33B, ACAA1, CLIC4, ATP2B4, PICALM, PRDX5, CAPNS1, ITGB1, LYPLA1, KRT36, KRT32, DERL1, PCMT1, PEBP1, SPAG9, RALB, TOMM22, IQGAP2, VSIG8, USP5, SH3BGRL, TWF2, GNAQ, BID, SLC1A5, SNRPB2, PCNA, GORASP2, ENG, GRPEL1, KRT31, ATP2B3, RAB27A, PKLR, TMT1B, CDKN2AIP, RER1, RAB14, HEBP1, ATP6V1D, PARK7, RPS23, H2BC1, RAP1GDS1, PTPN6, IRGQ, GSTM1, BASP1, KPNA4, A2M, HARS2, UBE2M, CMPK1, DLST, PECAM1, C1QBP, RPS11, COA7, DBI, AFG2A, PYCARD, H2BC13, AHSA1, TRAPPC8, GOSR1, FLII, ATP6V1H, RPL36, MVP, TEX15, SNRPD2, ARCN1, DHX8, AKR1B1, H2BC21, PSMB8, RPS20, PSMB10, RAB11A, ANO6, NDUFS3, COPS4, CBX1, SDCBP, ADAM17, SP100, RPL18, ETF1, PSMB4, HPRT1, NUP210, EIF3B, PSMB7, DPM1, PURA, INA, SRP54, ARPC3, BAG2, OSTF1, SPCS3, GART, PMM2, SOD1, RAB6A, S100A6, PSMD4, RANBP1, HCLS1, SSR4, HEXB, RPL26, AK1, PGRMC1, UBE2K, ECHS1, PDCD10, CD44, HNRNPUL1, TSN, H1-8, HMGB3, KRT35, EIF3J, KRT34, RAB11B, RPRD1B, CYBA, HMOX2, PLEK, FARSB, RAB32, RALA, JUP, AGPS, KRT85, RPS27L, RPL18A, FAM3C, ALOX5AP, EIF4H, TPP1, GSPT1, EIF3F, EIF2S3, RAD23B, VBP1, SNAP23, TXNRD1, PABPC1L, SNRPF, KARS1, PSMA2, H2BC14, RPL9, PPP2R2D, EVI2B, SNX2, DDX19A, NAXE, RTRAF, TPD52L2, ABCE1, IQGAP3, TOMM20, RAB29, AK3, LNPEP, EIF5A, PEX11B, WARS1, MESD, CLPP, ADSS2, EIF4G2, RAB2B

Column: supp_M113.032953_mcp.M113.032953-2.xlsx-Table_S15-Unnamed_27
Caption: Supplemental Data
Genes (187): RAC3, PSPC1, PSMD11, PGRMC2, MAT2B, BZW1, RPL38, CAT, ATAD3A, PA2G4, RAB31, ITGAX, IDH1, LGALS1, PSME3, CAPRIN1, VAMP8, ECI1, ITGB5, NPEPPS, RPSA, UBE2N, PSMB3, SERPINB8, ARPC1B, SPAG9, CYC1, ATP5PD, ARHGAP18, RPS5, RPS12, PLEKHO2, FABP4, RPL11, IPO7, ARHGDIA, PSMD8, XPO1, NAPRT, SNRPA1, USO1, PABPC1, UQCRC2, ERP29, IL1B, NPC1, DPP3, PYGL, RPS15A, COXFA4, LAP3, COTL1, PFN1, GATD3, DLAT, MTHFD1, PEDS1-UBE2V1, HLA-A, PABPC4, PSMB2, TAGLN2, PAK2, ATP6V1E2, GDI1, CFL2, SMARCC1, H2AC6, G6PD, LTA4H, EIF2S1, NES, UPF1, ALCAM, CDC42, RO60, TOMM40, TARS1, CSTB, SAE1, CD81, USP14, TPP2, STOM, RNPEP, PMPCB, ALDH1L2, PSMD13, H2AC7, SUCLA2, UQCRFS1, VPS35, PUF60, PCBP2, GPI, SLIRP, HSPB1, TMED10, RPS21, RPL10, SNRPE, PPIH, CHI3L1, LASP1, MYO1F, MMP9, ERAP1, ATP5MK, H2AC21, RPL19, MT-CO2, EFHD2, CSE1L, RPS28, ECPAS, ERLIN2, HLA-B, SCCPDH, REEP5, RPL10A, SLC25A22, EEF1B2, LMAN1, DSTN, HARS1, STMN1, PPP2R1B, PSMB1, RPS16, DNAJC8, NARS1, RPS7, MTDH, PRDX2, TMED2, MICAL1, IER3IP1, GSTO1, UCHL5, ATP6V1C1, PGD, CYB5B, RPL27A, ANXA7, CTSS, STOML2, TPT1, ATAD3B, ATP2B1, RPL23, RBM8A, ZYX, RPS25, RAB3D, ITGAM, HSPE1, SEC61A2, HLA-C, CAB39, PHB2, PTPRJ, CAPN1, DIAPH1, SRP68, RAP2C, TCEA1, EHD4, GFM1, PGLS, HSPA4L, S100A11, IMPDH2, PPIC, PSMA5, PABPC3, SERBP1, RTN1, RPL30, GMFG, PYGM, SLAMF8, SH3GLB1, SH3BGRL3, PLIN3, EEF1D, SDHA, ATP12A, H2AX

Column: supp_M113.032953_mcp.M113.032953-2.xlsx-Table_S15-Unnamed_33
Caption: Supplemental Data
Genes (570): VDAC1, MYH14, STT3B, NLN, RAB8B, UFL1, YWHAE, UBA2, HADHA, SNRNP200, ATP2A3, MDH2, ME2, SDHA, MYOF, DHX9, YWHAZ, SRPRA, RAD50, SLC25A31, RPL6, HSPA1L, PPA2, ACSL1, PSME2, SAMHD1, EFHD2, TLN2, HDLBP, ITGAL, NSUN2, CPT1A, PSMC4, TUBB2A, MACF1, PLXNB2, RHOC, ATP6V1A, TAP2, ACTA2, EIF4G1, OPA1, PCBP1, ACLY, PSMD1, PSMC3, GNA13, ATP6V1E1, CHD4, ACO2, PHB1, GSTM3, ATP1A1, HPCAL1, VCL, DECR1, PSMD3, SRPRB, SQOR, NASP, CCT2, CAPN2, UQCRC1, PDHA1, GNAI3, HNRNPAB, ACTC1, ARL8B, CA2, APOBR, ATP1A2, CAPZA1, TPM2, AARS1, CORO1C, KHDRBS1, S100A4, ALDH2, GNA12, CES1, PSMD13, EIF4A1, RHOA, STK10, PPP1CB, YWHAB, TOMM70, VARS1, AIFM1, ARPC2, RAN, KTN1, SF3A3, SHMT2, TUBB, ATP13A1, SF3B2, POR, CPNE1, MSN, ATP5F1A, CDK6, FSCN1, ATL3, GNAS, ATP5PO, CFL1, GNAI2, HNRNPA3, LBR, TMEM33, MCM4, LDHB, ETHE1, RARS1, PGK1, ANP32A, HYOU1, HNRNPH1, SSB, CCT6A, POLR2A, HNRNPC, VAPB, RPS4X, ESYT1, PSMA6, SLC25A1, CHCHD3, STXBP3, TARDBP, ZNF608, AARS2, GLS, ANXA11, HSD17B11, ACSL4, ALDH9A1, SCP2, CS, FKBP5, GLUD1, ARF5, AK2, LRRC59, CALR, ILF3, SFPQ, CAPG, MDH1, AFG3L2, RPS8, PSMA3, SACM1L, SERPINH1, RPS3, CSTF3, COL6A1, FDPS, ATP5F1B, PLS3, RAB1B, NAP1L1, USP7, PGK2, ACTG1, TMX1, ARL8A, PTGES3, RHOT2, GAPDH, EIF4A3, PSME1, HSPA2, TUFM, SUB1, HSP90B1, RAB21, MYH9, TALDO1, ASPH, RAC2, PSMC5, HSPA9, CYB5R3, MYH11, LCP1, ALDOC, RPL7, CAND1, ACTR2, CAP2, RAB8A, SRSF5, POTEF, CCDC47, RHOG, EPPK1, PLS1, ESYT2, VAPA, HNRNPU, SLC4A7, PRDX1, TMCO1, LPCAT2, PRMT1, BCAP31, MAT2A, ANPEP, PAICS, HSPH1, HSP90AB1, MTHFD1L, TLR2, MATR3, TIMM44, RPL12, MCM6, EEF1A1, DPYSL2, KIF20B, SART3, HSD17B12, HSD17B4, GDI2, HSD17B10, NPM1, CCT3, SET, PRPF19, CTSB, PYGB, IP6K2, HNRNPR, LDHA, OLA1, SLC25A4, DARS1, DDX17, LRPPRC, CDC37, ANP32B, FH, ACTN4, ACTR3, RPS14, ACSL3, RALY, HNRNPCL1, SUN2, ALDOA, CCT8, TUBB6, ELOVL1, DDB1, APEX1, PRPF8, IDH2, ETFA, RNH1, PRDX4, EEF2, FGR, PPP1CC, PSMA4, COPA, SLC25A24, HTATSF1, GSTP1, CLIC1, NME2, STIP1, RAC1, P4HB, MYH10, RPS9, DLD, NAPA, COPG1, GNB1, LMNB2, LMNA, RUVBL1, GNAL, RANGAP1, TPR, HSPD1, YWHAH, NACA, ENO1, PSMC6, RACK1, SEC61B, ERMP1, PTCD1, FAF2, RANBP2, SND1, ARHGEF2, ITGB2, NSF, TUBB4B, ANXA6, UBA1, PRDX3, YWHAQ, ANXA4, API5, FMNL1, YWHAG, UPP1, SFN, TCP1, ACTBL2, PKM, ENO2, SRSF6, FUBP1, SLC25A5, SRRT, ECH1, SF3B3, PSMA7, CTPS2, GMPS, RPL4, SEC61A1, ANXA2, GSTK1, KDELR1, PTBP3, ACTR3B, COPB1, PMPCA, HNRNPA1, LMNB1, OGDH, ARF4, RBBP7, SLC25A3, ATP1A3, GTF2I, RPL13, MLEC, GNB4, TPM3, PHGDH, COLGALT1, EZR, TUBA4A, SLC16A3, AHCY, TRIM28, ANXA1, HNRNPA2B1, RAP1B, GOT2, MCM5, NNT, CD36, TUBB3, ERP44, MGST3, HDAC1, TLN1, PARP1, VASP, XRN2, CORO1A, SYMPK, PRKCSH, ARHGDIB, ACTN1, LONP1, PDIA6, STT3A, HADH, TMT1A, NONO, GPD2, ATP5F1C, RAB2A, HNRNPDL, PSMD2, EIF4A2, PDIA3, EPRS1, PGAM5, WDR1, RPLP0, PTBP1, MTA2, IDH3A, TUBA1C, PTPN1, ACAD9, CCAR2, COMT, HDGF, NIBAN2, TXN, CD63, XRCC6, CAPZB, HNRNPD, CYRIB, PACSIN2, ACAT1, ATP1A4, PSMC1, PDIA4, ERLIN1, TPI1, RPN2, HNRNPK, RPS6, MCM2, TPM1, TOR1AIP1, CAPZA2, CACYBP, LARS1, SRSF4, LETM1, PRDX6, RPN1, SMARCC2, DHX15, IARS2, VDAC2, GCN1, ATIC, IMMT, ELAVL1, COPB2, SF3A1, PSMD6, PRKAR2A, RUVBL2, CLTC, EEF1A2, MACROH2A1, SLC25A6, PLEC, HNRNPM, SYNCRIP, PGM2, VIM, STRBP, NUDC, HNRNPUL2, CCT7, EEF1D, FASN, EEF1G, RTN4, PRKDC, CCT4, PSMA1, PDHB, RAB10, EFTUD2, RAB1A, HSP90AA1, SRP14, ST13, RDX, GPX1, CAP1, IGF2R, SEC22B, PRPH, ACADVL, GOLGA2, RPL15, KHSRP, KPNB1, PDCD6IP, VDAC3, PSMC2, SEC63, SMC3, NUMA1, RPL8, ATP5PB, PPP1CA, GANAB, ETFB, ZMPSTE24, MYO1E, FERMT3, PPIH, HSPA5, RPS3A, IPO5, RAB5A, PPIB, ACADM, GLO1, SUCLG2, SF3B1, TUBB1, RAB5C, TUBA1A, ITGB7, PSMD12, HMGB2, AP1B1, MTCH2, SURF4, FUBP3, XRCC5, ARF1, LMAN2, HNRNPF, TKT, SRSF3, RAB13, YARS1, TRAP1, PPP2R1A, GNB2, SDF2L1, ILF2, ERLIN2, DDX39A, DAD1, HMGB1, CDK12, RTN3, CCT5, RAB35, DYNC1H1, MCM3, GSN, MTREX, TPM4, ATP6V0D1, TECR, PTPRC, RAB7A, VCP, RAB5B, ATP6V1B2, ATP2A2, HM13, HSPA4, CANX, TAP1, HADHB, RAP1A, TMPO, NUCLEOLIN, NDUFS1, ANXA5, RBBP4, RMDN1, HNRNPH2, MCM7, UGGT1, AHNAK, PSMD11, PPIF, IQGAP1, DDX5, HSPA8, DDOST, FCER1G, CTPS1

Column: supp_M113.032953_mcp.M113.032953-2.xlsx-Table_S16-Unnamed_3
Caption: Supplemental Data
Genes (479): RFC4, STOML2, CCT5, NCAPG, PDE12, EIF3G, USP24, CHD5, HECTD1, RPL18A, ARF4, UBA6, RPL14, PGK2, OGA, TAP1, G6PD, SRSF1, SH3GLB1, NPM1, MATR3, PABPC1, CARM1, GLO1, EIF3H, FKBP4, RAB14, EZR, GAPVD1, GFPT1, BAX, SRSF5, ACSL3, TXN, RPL11, OPA1, MAT2B, RPS5, FAM120A, DSTN, MTA2, DDOST, CYRIA, SDHA, LONP1, FGFR3, RPS2, ELAVL1, DDX19A, HDLBP, STRAP, MCM5, GLOD4, PSMD1, GNB1, EIF3D, PPP1CA, AHNAK, PABPC4, PLCG1, CAND2, ENO2, DDX47, UAP1, PGAM5, PDHA1, HSD17B12, CHORDC1, TMED1, PSMA6, DNAJA1, TAGLN2, HARS1, CHD4, BZW1, FUBP3, ACSL4, MSH6, SNRPD1, GOLGB1, SART3, PARP1, MTAP, PSMC1, BZW2, SLC27A4, SRSF3, RPS14, GANAB, RPL35A, FGR, HMOX2, SRPRB, CANX, GNB2, SYNCRIP, FGFR2, FBXO22, HNRNPL, LRBA, CDK12, PPAT, NUP155, GTF3C1, RPL34, GMPS, MTHFD1L, SPTLC1, GRPEL1, YARS1, GLUD1, EIF3B, GNB4, EEF1D, GBF1, XPO7, HNRNPA1, ETF1, CAPZA1, CDK20, RPS25, QSOX2, RPN2, TIMM50, CUL1, CDK5, RPS15A, PPP2R2A, PYCR2, PABPC3, GLRX, SRM, CKAP5, MAPK1, RAB8B, TXNRD1, BCAP31, ATP6V0D1, SLC16A1, ARHGDIA, ME2, CBR1, RPL38, MDH1, SMCHD1, DPM1, CAPN2, USP9X, ATP5PO, GTF3C5, PFKP, MCM2, XPO4, RNH1, UPF1, KARS1, RBM39, LUC7L2, SEC22B, PSMD11, HNRNPR, CDK17, KIF5C, DIAPH1, TELO2, CTPS1, TPM2, HSPA4L, KIF5A, HSD17B11, VAPB, OPLAH, TLN2, CHD3, TBC1D15, NUP210, DHX30, RPL28, LCK, CDK18, CACYBP, NASP, CDK4, DDX1, FLII, TP53BP1, CHCHD3, ARHGEF2, NUP205, PFAS, RBBP4, S100A6, TM9SF1, DNAJB1, RAB10, NAA15, NME2, ILF2, RTN3, TPM4, MYH13, SMC1A, MT-CO2, HLA-B, DCTN1, MCM4, HAT1, VAC14, PRDX4, HACD2, PSME2, TMX1, MSH2, RPS11, HPRT1, POP1, OSBPL8, YARS2, DOCK7, DIS3, RPS16, CPOX, PSMD12, EIF4A3, SERPINB1, RPL23, AIP, TARDBP, PSMB5, DRG1, SPTBN2, CPNE1, RPL32, HSD17B4, TARS1, CDK2, VASP, YES1, IMPDH1, STT3B, IDH3A, MAT2A, HK1, SLC1A5, BAG2, ARF5, SLC39A14, TPR, BLK, LRRC59, EFTUD2, CAPZB, REEP5, OGFR, RPL27, SLC25A13, DDX19B, RAC1, RPS24, OLA1, DDX3X, ACOT7, PRDX6, DNMT1, PRKAR2A, NAA10, API5, SERPINB6, AGL, UQCRC2, RANBP2, RPL3L, ALDOC, AHSA1, BUB3, ARF1, ABCD3, RPL10A, PTGES3, PDIA6, ACTR2, RAB2A, AARS2, SF3B1, MYO1B, ILF3, S100A2, NONO, PRMT5, RPS3A, HNRNPDL, DDX17, USP7, WDR1, PMPCB, EIF5A, SLC25A31, HYOU1, TUT4, DYNC1LI1, HK2, USP5, PPIB, SLC25A10, PPP2R1B, SSR4, ETFB, FGFR1, ACTR3, LYN, GEMIN5, DHCR7, EDC4, ATIC, RPL23A, USO1, DDX46, RAB8A, PYCR1, BRAT1, FSCN1, PMPCA, OXCT1, FUBP1, TKT, KIF1B, RPL7, GNPDA1, UQCRC1, IDH3B, FGFR4, NELFCD, FANCI, BDH1, TECR, RPL27A, PSMC5, HSPH1, ADAR, RTCB, NUP93, DBN1, CYP51A1, SEC61A1, TRNT1, PSME1, ACADVL, SMARCC2, HNRNPAB, RPL13A, RAB11B, GHITM, TPM3, TOMM40, RNF20, RAB35, SLC38A2, CDK13, TMPO, GOLGA3, RPL8, MRS2, FYN, HADH, RPS27L, BLVRA, CYFIP2, CDIPT, RPL9, RAB18, PSMC2, PRDX3, NUDCD1, STT3A, SPRY4, NCBP1, CDK6, NEMP1, EIF4G3, CTBP1, RRBP1, HDHD5, HLA-C, GFUS, USP47, KTN1, ANP32B, MMS19, DDX21, GPD2, RPS23, CD9, TOMM34, TRIM25, SPTAN1, MTCH2, RPL26L1, SLC25A1, COPB2, APEH, HLA-A, PSMD3, SNRPD2, HNRNPD, EIF2S1, EEF1B2, IPO4, PSMD6, RPL36, POLR2B, ANXA7, SERPINH1, SRSF8, SEC61A2, RPL15, DHCR24, EIF3E, RPSA, CALR, HACD3, PTDSS1, RPS6, ATP5PB, IPO7, LPCAT1, AK1, IPO11, PTK2, CDK9, OAT, NARS1, HSD17B10, VDAC1, SRSF2, VAPA, GTF2I, AKR1A1, RAP1A, GDI2, TMED10, ABCE1, HADHB, RPL10, RNF40, ST13, LGALS1, PTBP3, SPTBN1, TBC1D13, TOMM70, FARSB, BCCIP, RAP1B, CYFIP1, SFXN1, THOP1, MCCC2, RBBP7, PSMA7, PTCD1, SLC16A3, GSTP1, TNPO3, PTPN1, CCAR2, U2SURP, NUDC, IPO9, RAB7A, RAB5C, ATP1A2, DDB1, NUMA1, GPI, CFL2, ACAD9, GSPT1, TALDO1, SRSF7

Column: supp_M113.032953_mcp.M113.032953-2.xlsx-Table_S16-Unnamed_9
Caption: Supplemental Data
Genes (219): IARS1, CCT2, GNAL, TMEM33, CS, PRDX1, UNC45A, UPP1, SURF4, DHX9, RPL4, VCP, RPL26, SRRM2, GSTO1, PRPF8, GNAI2, ALDH9A1, RPL19, GDI2, ITPR3, UBA1, ATP2A3, IPO5, LCP1, XRCC5, C2CD2, PCBP2, TRIM28, MYO1C, PRKDC, CFL1, YWHAQ, PCNA, NPEPPS, HSPA4, ATAD3A, RPS4X, GNAI3, BST2, HSPA9, DDX39A, RANBP6, RTN4, SRSF4, HM13, COPB1, AARS1, ATAD3B, HSP90B1, ALDOA, SNRNP200, TLN1, HNRNPCL1, CLIC1, XPO5, IMMT, EPRS1, CCT4, TFRC, TCP1, RPL6, TRAP1, AHCY, POTEF, GNA13, YWHAH, VARS1, MYH14, MYH11, SND1, DHX15, ITGB1, SRSF6, HNRNPM, RUVBL1, NCAPD2, CCT3, YWHAG, CYFIP1, HSP90AB1, IQGAP1, IMPDH2, EIF4A1, ATP5F1A, RAB13, PPP2R1A, MTHFD1, PDCD6IP, HSPD1, DHX8, SLC25A6, KPNB1, PPM1G, RAB1B, EIF3L, FASN, RARS1, CD63, PAICS, DHX38, MDH2, TCOF1, RPL3, GOLGA2, GOT2, NSUN2, PTBP1, PRMT1, DLD, TNPO2, CCT7, RPL13, ATP1A3, XPOT, PLEC, DYNC1H1, PKLR, CSE1L, PSMD2, RUVBL2, TNPO1, RRM1, ACLY, XPO1, PFKM, TPI1, HNRNPK, HNRNPH2, GNA12, NUCLEOLIN, COPG1, COPA, CPNE3, ACTN4, DECR1, ALDH1B1, CCT6A, MCM6, PRDX2, KIF5B, HNRNPH1, ACTN1, DNM1L, MYBBP1A, CNOT1, STIP1, HSPB1, ESYT1, DDX5, RACK1, CDC37, PFN1, CAND1, YWHAB, UBR4, CKAP4, EIF3A, PHB2, MCM3, RAN, MYH10, RPS3, LARS1, RAB1A, EEF1G, HNRNPF, SLC25A4, SLC25A5, ATP1A2, VDAC3, GART, SF3B3, LDHA, HSPA2, PHB1, DARS1, ECPAS, ACAT1, PGK1, EEF2, HGH1, CAD, HNRNPA2B1, ANXA5, RPLP0, CORO1C, GNAS, CYRIB, RPL12, MACF1, SMC2, HADHA, PDIA3, PLIN3, ASNS, ALDH18A1, HSPA5, RPL24, EIF4G1, SLC25A3, HNRNPU, RPL7A, RPL18, GCN1, XRCC6, MCM7, RPS9, PCBP1, PA2G4, SMC4, HNRNPC, LRPPRC, ATP1A1, HUWE1, PGD, COPG2, RPS8, EIF4A2

Column: supp_M113.032953_mcp.M113.032953-2.xlsx-Table_S16-Unnamed_15
Caption: Supplemental Data
Genes (40): TUBB1, ACTBL2, ENO1, RPN1, PKM, PHGDH, YWHAZ, ACTC1, TUFM, MYH9, TUBB, KHSRP, YWHAE, CLTC, SHMT2, HSPA1L, ANXA2, TUBA4A, TUBB3, SFN, EEF1A2, TUBA1A, HSPA8, TUBB6, FLNA, ALDH2, VDAC2, TUBA1C, ACTA2, TUBB2A, TUBB4B, LDHB, HSP90AA1, ATP2A2, GAPDH, ACTG1, EEF1A1, ATP5F1B, CCT8, HSP90AB1

Column: supp_M113.032953_mcp.M113.032953-2.xlsx-Table_S16-Unnamed_21
Caption: Supplemental Data
Genes (632): RPL37A, WARS1, RANGAP1, SLC25A4, ENO2, NCAPD2, APRT, SLC38A1, HSPH1, KTN1, VDAC3, MTDH, CFL2, PGD, RPS3, PSME1, VCL, HNRNPAB, CFL1, GNPNAT1, UBA6, FGFR2, RPS6, RAP1B, RTN4, MYH11, CALB2, ECHDC1, SF3B6, TPD52L2, H2AC21, ANP32D, CSE1L, RAP2C, ECPAS, TARS1, PHB2, RPS12, PSMD8, ALDOC, PSMA2, SLIRP, COPZ1, CSRP1, GBF1, PLEC, SUGT1, BID, LARP1, GRPEL1, NANS, TSFM, HMGB2, RPL12, PFDN2, COPS5, PRPF8, PIN1, EIF1AY, CD63, SFPQ, GGCT, ALDH18A1, RPL8, PRKDC, DCTN1, PHB1, IARS1, PSMC2, CCT4, GPI, HNRNPC, PCNA, RAC3, MAD2L1, MGST1, SSR4, DDX21, DDX3X, CHORDC1, GLUD1, DNMT1, NCBP2, FDPS, PSME3, TOMM70, TWF1, SMC2, PSAT1, SRSF3, RPL9, SUPT16H, HSD17B4, CDK2, PTPN1, PABPC4, PRDX6, RPL23A, PSMA4, CALR, CCT5, SNRPE, PTGES2, GMPS, SF3B1, RPS14, CARM1, PITPNB, MCM6, DBN1, EIF3D, RAB21, PSMC6, PMPCB, SART3, ANP32B, RPS23, HK1, ENO1, UNC45A, HNRNPH2, PRMT1, PSMB5, RHOC, UBE2M, REEP5, PGK2, NAA50, SSB, ATP2A3, RBM8A, HDGF, COTL1, MCM5, RPS19, PPA1, SSBP1, RAN, BAG2, COPS8, PSMB4, OCIAD2, PPP1CB, ATP5PB, RPL18A, UPF1, RRBP1, TMX1, CYB5B, CHD4, PPIB, EIF3A, RPL27, GNB4, API5, SNRPF, USP5, EIF3E, DSTN, EIF4G2, TRIM28, STRAP, CORO1C, MAGOHB, HSPA4L, PSMC3, MAT2A, SERBP1, SLC25A6, XRCC5, EEF1A1, DPM1, UPP1, RPS28, CANX, EPRS1, ILF2, DAD1, HUWE1, DHX9, RPL10A, ARL8B, RPL35A, CMPK1, ATIC, PFN2, NUMA1, RPL13A, SLC25A5, GNAS, PSMD13, RAB5C, ASNS, RAB13, PRDX4, TXLNA, PABPC3, FKBP4, PSMD11, RPL27A, H2BC13, COPB2, CACYBP, H2BC1, TXNL1, ARL1, RPLP1, SRP14, RPS7, ATP1A2, RPS20, ARHGDIA, ATP5MK, HSPD1, HSPE1, H2AC7, MDH1, HM13, NUDT5, GRHPR, SLC25A3, RPL26L1, H2BC14, RPL36AL, RPS10, UBE2N, SNRPD1, RPS5, EIF3B, PA2G4, CBR1, PPID, HADH, IPO5, DRG1, TPD52, DARS1, TPM2, MTAP, RPS4X, CLIC4, PSMA7, GSPT1, NPM1, FARSB, ARF4, TSN, LMNB1, CHMP4B, S100A13, TOMM34, UAP1, CHCHD3, AK1, CAND1, XPO5, EEF1B2, SRSF1, PEDS1-UBE2V1, CKAP5, TWF2, ETFA, BUB3, HSD17B12, GLOD4, RBBP7, TRMT112, SRPRB, HSD17B10, RPS3A, EEF1E1, FKBP1A, EEA1, PCBP2, OXCT1, CPOX, SUB1, PPP2R1B, RUVBL1, RAB18, ELAVL1, MACF1, ST13, SPTAN1, FLII, PRPS2, BAX, SLC1A5, DDB1, ATP5PO, ACP1, MAPRE1, MYL6B, TECR, KPNB1, CNN2, OLA1, MATR3, RPL7A, RAB5A, PSMD2, CTPS1, SGTA, GOLGA2, HMGB1, ATP1A1, ATP5F1C, NPEPPS, PARP1, PTCD1, VBP1, TUFM, RAB5B, BCAP31, PRDX3, GPS1, CS, SURF4, ARCN1, RPS27L, HINT1, RRM1, SRI, HNRNPU, PPP2R2A, APEX1, PFAS, S100A11, SMC1A, PDHA1, ATP6V1C1, PSMA5, SEC61B, RAP2B, GCN1, RNH1, GART, RPL22, PPA2, RPL5, DDX17, PTPA, SP100, PDIA3, TPT1, H2AX, CUL1, RAB7A, DUSP3, GNAL, RPS16, HNRNPF, RPL15, SEC22B, PEBP1, GTF2I, SF3B3, EIF4A2, EIF4A3, HSP90B1, MCM3, EIF3M, EIF2S1, RPL11, MYH10, HNRNPDL, PDCD6IP, DCTD, USP9X, GNB2, DLD, HSP90AB1, EIF5A, PGRMC1, PPP1CC, HNRNPA2B1, PPP2R1A, ELOC, GLO1, KIF11, FSCN1, ELOB, DNM1L, RAC1, RPL30, HNRNPD, RPL38, EEF1D, HLA-B, GOLGB1, TMEM33, RPL14, PRDX2, VAPB, EFHD2, CDC42, ARPC3, PSMD6, RPL19, NQO1, NAP1L1, HNRNPCL1, CDK5, RPS9, STMN1, PLS3, MCM2, MYH14, MAT2B, SAR1A, RAB10, C2CD2, PPP2R2D, GDI1, PTGES3, ARL8A, TBCA, CPNE3, SORD, ATP1A3, SMC4, PSMD1, SPTBN1, IDH3A, USP7, UBE2V2, HSPB1, VDAC1, SMC3, RBBP4, CLIC1, CCT7, SCP2, PSMB3, ATP5F1A, XPO1, GNAI2, SLC39A14, ANP32A, RAB2A, AHSA1, ARF5, HPCAL1, LONP1, UBR4, EIF3K, ACTR3, UBE2K, EZR, SH3BGRL3, AHCY, RAB14, DDX39A, GNPDA1, NUCLEOLIN, RPLP0, MYH13, GOLGA3, RPL36, RAB1A, PLS1, ETF1, RPS21, CAPZB, RPL10, PPP2CA, EEF1G, NACA, PSMC5, SBDS, SERPINH1, GLRX3, RAB8A, TMED10, CRYZ, VAPA, COPB1, HDLBP, RAB1B, ESYT1, AARS1, STT3A, HNRNPH1, GNA13, OTUB1, H2BC21, MCM7, PPM1G, TBCB, ITGB1, PPP2CB, VDAC2, HLA-C, CAPZA2, MCM4, LASP1, RPL24, H2AC6, CLTC, S100A16, TNPO1, CBX1, PPP1CA, S100A2, TCEA1, LGALS1, ACE, PSMB2, HPRT1, GNA12, HSP90AA1, IQGAP1, RPS8, EIF4H, GSTO1, SRM, UFC1, KHSRP, LSM4, SERPINB6, BZW1, GLRX, TPR, EIF4G1, PSMD12, ARF6, COPG1, CLPP, PRDX5, RPL4, CNN3, CLIP1, SNRNP200, ACLY, TLN2, ABCE1, IMPDH2, LARS1, RPS25, GFPT1, TUBA4A, SND1, RANBP1, KIF5A, COPA, SLC25A31, KIF5C, CSTB, PSMD3, HMOX2, RPS11, VARS1, RPS24, IMMT, CCAR2, GAPDH, RPS2, COX4I1, TALDO1, NAA15, HACD3, IPO4, CYP51A1, RPL26, AHNAK, RPL23, RTCB, RHOA, ETFB, RIDA, GDI2, VCP, TKT, RPLP2, RAB8B, PSMC4, GSTP1, RPS17, RPL7, CAD, RPL34, RPS15A, PDAP1, DDX1, RAC2, RAP1A, PARK7, RPL6, EIF5B, RTRAF, PPIF, DNAJB1, RPL18, GNAI3, ACOT7, RPSA, CYRIB, PSMB6, RPL28, ANXA1, PSMA1, HLA-A, PMPCA, LRRC59, PTBP1, PKLR, PSMA6, ARF1, EIF5, RAB2B, RAB35, RPL3, KIF5B, TPI1, DUT, WDR1, SNRPD2, SPR, TMCO1, PABPC1L, DHX15, RACK1, PSME2, DECR1, EIF2S2, EIF3L, GNB1, YARS1, CAPZA1, SYNGR2, EIF3G, NAPA

Column: supp_M113.032953_mcp.M113.032953-2.xlsx-Table_S16-Unnamed_27
Caption: Supplemental Data
Genes (36): POTEF, TUBB6, ACTG1, XRCC6, TUBB3, UBA1, ALDOA, FASN, RPN1, RARS1, ACTC1, TCP1, CCT8, DYNC1H1, TLN1, TUBB1, HNRNPK, DDX5, RUVBL2, BST2, ACTA2, TRAP1, S100A6, PAICS, TUBB2A, HSPA1L, HSP90AB1, CCT6A, PHGDH, ACTBL2, PABPC1, PCBP1, NUDC, HARS1, RPL13, FLNA

Column: supp_M113.032953_mcp.M113.032953-2.xlsx-Table_S16-Unnamed_33
Caption: Supplemental Data
Genes (40): EEF2, ACTN4, TUBA1A, CDC37, HADHA, EIF4A1, HSPA5, YWHAE, MTHFD1, HSPA9, STIP1, PKM, YWHAZ, TUBB4B, MDH2, LDHB, PGK1, TUBB, ACTN1, CCT3, SHMT2, TUBA1C, NME2, PFN1, LDHA, TPM3, CCT2, TXN, ANXA2, HSPA2, EEF1A2, HSPA4, MYH9, EEF1A1, LCP1, TFRC, TPM4, HSPA8, HNRNPM, LRPPRC

Column: supp_M113.032953_mcp.M113.032953-2.xlsx-Table_S23-Table_S23_Protein_reactivity_classes_for_proteins_identified_as_hyperreactive_cysteines_in_Weerapana_et_al_Nature_2010
Caption: Supplemental Data
Genes (135): TXNL1, KEAP1, TKT, MGMT, PES1, MTHFD1L, PRMT1, ATOX1, NIT2, ADSL, CKB, CLIC4, PNN, PDIA6, P4HB, PDCD6IP, IDH1, S100A4, MMS19, ALDH2, OXCT1, CAPN2, RPS16, ALDH5A1, MOCS3, NUP93, EIF5B, EPRS1, PFKFB2, SH3GLB2, EEF1A1, UBA6, NARF, AARSD1, CKMT1A, BRAT1, CLIC3, HUWE1, ACAT1, SUPT5H, PSMG1, TXN, CAMK4, MED17, MTMR12, TRAPPC5, CAD, GSDMD, GSTZ1, AP1S1, FN3KRP, DDAH2, RPS5, NUDT16L1, TUBB, CIAO2B, TEPSIN, ANAPC7, SLC1A4, GSTP1, PLOD3, UBE4A, TUBA4A, NT5DC1, BLOC1S6, RPS3, NAA35, NPEPL1, PDIA3, NCAPD2, PDIA4, GSTCD, HDAC1, MAP3K20, TXN2, DESI1, DFFB, CTSD, GLRX2, USP3, PCM1, ALDH6A1, PFKP, SMC5, THOC6, DDA1, TYSND1, SEC24A, MIEN1, CDC42BPB, NUBP2, MGLL, ARHGEF2, SMYD3, TBC1D9B, ILK, UNC45A, NUDT8, RTN4, CMPK2, RPS11, CASK, GMPPA, SEPTIN11, NDC80, PGPEP1, PGLS, DECR2, SPSB3, CASP2, ATP6V1A, GSTO1, AIP, CDA, DPP9, FBXL18, TRMT112, SEPTIN9, TUBA1A, ALDH9A1, IMPDH2, GLRX, BLMH, RTN3, EIF2B4, NEK9, NUP214, MCMBP, MAP2K7, MAPK9, SMG9, VAV3, TXNDC12, SCP2, RCCD1
